Paper: PMC6028608
Source: Rummagene, which extracts columns of genes from supplementary tables. Genes are given as human symbols even where the study used another organism, and not in the table's order.

Column: fneur-09-00456.nxml--Gene
Caption: overall sensitivity and specificity of the template based pattern MRI pattern was 50% and **3**  MRI pattern sensitivity/specificity in genetically confirmed patientsTotal*MYOTGNEMYH7TTN-HMERFVCPDYSF
Genes (7): GNE, MYH7, DYSF, MYOT, TTN, DES, VCP

Column: fneur-09-00456.nxml--Unnamed_0
Caption: overall sensitivity and specificity of the template based pattern MRI pattern was 50% and **3**  MRI pattern sensitivity/specificity in genetically confirmed patientsTotal*MYOTGNEMYH7TTN-HMERFVCPDYSF
Genes (5): MYH7, VCP, MYOT, DYSF, GNE
